Paper: PMC4378455
Source: Rummagene, which extracts columns of genes from supplementary tables. Genes are given as human symbols even where the study used another organism, and not in the table's order.

Column: 13059_2015_594_MOESM7_ESM.txt--Genes
Genes (401): AARD, ABCC11, ACVR1C, ADAMTS3, ADAMTSL5, ADCY2, ADGRB3, ADGRV1, AFF2, AFF3, AMZ1, AQP4, AQP5, ARMH4, ARSG, ASB11, ATP1B2, ATP6V0A4, ATP6V0D2, AUTS2, AVPI1, BAMBI, BCAN, BCL2A1, BEND5, BICDL1, BIRC3, BMP4, BMP8B, BRSK2, C14orf132, C1QTNF4, CA4, CAMKV, CAND2, CAPG, CATSPERB, CBLN1, CCDC8, CCL13, CCL20, CD109, CD1A, CD22, CDC42BPG, CDH10, CECR2, CELSR1, CEMIP, CHRM1, CHRNA1, CHST9, CLDN14, CLUL1, CNTFR, CNTN4, COL24A1, COL25A1, COL28A1, COL6A5, CORO2B, CRABP1, CRB1, CRTAC1, CSAG2, CSAG3, CSDC2, CSF2RA, CSMD3, CTLA4, CTSG, CTXN1, CXADR, CYP1A1, CYP26A1, CYP27C1, CYP7A1, DACT3, DCAF12L1, DCX, DENND2D, DKKL1, DLK1, DLX5, DLX6, DNAH11, DNAH2, DOK6, DPP10, DPP4, DSG2, DUSP10, ECM1, EEF1A2, EGFL6, EGR3, ELOVL7, EMCN, EMILIN3, ENO2, ENTHD1, EPB41L4B, EPDR1, EPHA4, EPHB3, ESRRG, EVA1C, EVI2A, FAM181B, FAM81A, FBLL1, FBN2, FBN3, FBXL16, FCMR, FCRLA, FHAD1, FIGNL2, FLNC, FLRT1, FNDC5, FOXG1, FRAS1, FYB1, GABRA3, GABRP, GAD1, GAD2, GARNL3, GAS2, GCK, GCNT3, GFOD1, GJB1, GLDC, GLRA2, GOLGA7B, GPC3, GPR156, GPR18, GPR55, GRHL1, GRIK3, GRM7, GYPE, HAND2, HAO2, HES2, HFE, HFM1, HIF3A, HMGA2, HORMAD1, HOXA11, HOXA2, HOXD13, HPN, HPSE2, HS3ST5, HS6ST2, HUNK, IFNLR1, IGDCC3, IGSF9, IL17D, IL24, IL7R, INSC, INSYN2B, ISG20, ISL1, ITK, ITLN2, ITPR3, ITPRID1, JPH4, KCNAB2, KCNH3, KCNIP1, KCNK2, KCNN4, KIAA1549L, KIF25, KIF26B, KLHL13, KLHL29, KLHL35, KLHL38, KLK1, KLK4, KLK6, KYNU, LGALS3, LHFPL3, LIF, LIN28B, LMO3, LONRF3, LPAR3, LPXN, LRP2, LRRC10B, LRRC17, LRRN4CL, LRRTM1, LRRTM4, LXN, LYPD6, MAGEA2, MAGED4, MAGED4B, MAGEL2, MAP2, MAP7D2, MARK1, MC1R, MCC, MCHR1, MDFI, MEGF10, MELTF, MEX3A, MEX3B, MMP8, MOCOS, MPP4, MRGPRX3, MRGPRX4, MSTN, MYO3A, MYOZ3, NCAM1, NECAB1, NEURL1, NKX2-2, NKX6-1, NOVA1, NPAS3, NPHS1, NPPC, NR4A3, NREP, NRXN2, NT5E, NTN1, NTNG1, NUDT10, NUDT11, NXPH1, NYAP1, NYNRIN, NYX, OLFM3, OR9G9, PAEP, PARP15, PBX1, PCARE, PCDH10, PCDH7, PCDHB6, PCSK2, PDE11A, PERM1, PGCKA1, PHYHD1, PI15, PITX2, PKDCC, PLAG1, PLD1, PLEKHN1, PLXNB1, PNLIPRP3, PNMA2, PNMA3, POU3F3, PPFIA4, PPP1R1B, PRIMA1, PRKCB, PRL, PRRT4, PRUNE2, PTGES, PTK6, PTK7, PTPRH, QPCT, RAPGEF3, RAPGEF4, RASD2, RASEF, RASGRP1, RASL10B, RBM20, RCAN2, RETREG1, RFPL2, RFX4, RGS10, RIPK4, RND2, RNF175, RORC, RPE65, S100B, SCARA5, SCCPDH, SCML2, SCML4, SCN1A, SCN4A, SDK2, SELENBP1, SEMA3B, SEMA3E, SERPIND1, SH2B3, SH3BP5, SHTN1, SIM2, SLC10A4, SLC16A6, SLC25A21, SLC38A8, SLC44A5, SLC6A12, SLC7A10, SLC7A11, SLC9A7, SMO, SNORC, SNTG1, SOAT2, SORBS2, SOSTDC1, SOX2, SOX4, SOX9, SPACA3, SPATA31C1, SSBP2, SSUH2, STON1, STX11, SULT1C4, SULT4A1, SYCP2L, SYNPR, SYT5, TAGLN3, TBX22, TBX3, TC2N, TCERG1L, TEKT2, TEX15, TGFB2, THBS4, TLCD4, TLE6, TMEM108, TMEM151A, TMEM163, TMEM169, TMEM215, TMSB15A, TNFRSF10C, TNFSF11, TOX3, TRABD2A, TRIM17, TRIM54, TRIM71, TRIM9, TRO, TSPAN1, TSPOAP1, TTPA, TTR, TTYH1, TUBA8, UCN2, UGT3A2, VANGL2, WIPI1, WNK2, WNK4, XYLT1, ZBTB8B, ZDHHC23, ZIC1, ZIC4, ZNF365, ZNF454, ZNF541, ZNF618, ZNF662, ZNF695, ZNF711

Column: 13059_2015_594_MOESM8_ESM.txt--Genes
Genes (31): ACVR1C, BIRC3, CCL20, CEMIP, CXADR, CYP1A1, EGR3, ENTHD1, FYB1, HMGA2, IL24, IL7R, ISG20, LIF, MAP2, MEGF10, NKX2-2, NT5E, PCDH7, PI15, PNLIPRP3, RASEF, RIPK4, SOSTDC1, SOX9, SSUH2, STON1, STX11, TBX3, TMEM158, WNK4

Column: 13059_2015_594_MOESM2_ESM.xlsx-Sheet1-Name
Genes (71): ADAM32, ADAMTS1, BEND6, CDC14B, CENPV, CHST3, COL12A1, COL16A1, CYB5D1, DCBLD1, DLC1, DSP, DST, EML1, EPAS1, ERLIN2, FBXO16, FGF2, FZD3, GATA6, GPRASP3, H2AJ, HDAC4, HOXA11, HOXC6, HPS4, IFFO1, IRS1, IRX2, ITM2B, KLF3, KLF4, LHX9, LNX1, LRATD1, LRRC2, MEST, MEX3B, MORC2, NEDD4L, NFIX, NID1, NT5C2, OOSP2, ORAI2, OSR1, PDGFRA, PGRMC1, PKD2, POFUT2, PPM1B, PRDM1, PRR15, PRRX1, RAB31, RNASEL, SHOX2, SIAH1, SMIM43, SNRPA1, SORBS3, SOX9, SRRD, TBC1D2B, TCF7L1, TMEM178A, TOX, TRPV5, ULK2, XYLT1, ZNF503

Column: 13059_2015_594_MOESM6_ESM.txt--Genes
Genes (18): ADRB2, HLF, KDELR3, LNX1, MARK1, MELTF, MEX3A, OCLN, PHYH, PLXNB1, POU3F3, PTCRA, PTPRH, SCRN1, SEMA4F, SLC13A4, SOX4, SOX9
